Paper: PMC6231377
Gene lists read by software from the paper's tables and supplementary files (Rummagene). Names were converted to human gene symbols, whatever the organism studied; row order is not kept.

Column: 5804230.f1.docx-0-Antibody
Caption: Table S1: antibodies used for immunohistochemistry (IHC)/immunofluorescence (IF) analysis. Table S2: panel of TaqMan® assays used for gene expression analysis. Table S3: characterisation of ELSs. Table S4: IHC characterisation of intratumoural TAMs in MpM variants  Click here for additional data file
Genes (11): CD14, CD163, CD209, CD274, CD4, CD68, CD8A, CR2, EZH2, GZMB, NCAM1

Column: 5804230.f1.docx-1-Gene_symbol
Genes (18): B2M, CCL5, CD80, CD86, CXCL10, CXCL9, IFNG, IL10, IL12A, IL12B, IL17B, IL1B, IL2, IL4, IL5, IL6, TGFB1, TNF
